Gene lists read by software from the paper's tables and supplementary files (Rummagene). Names were converted to human gene symbols, whatever the organism studied; row order is not kept.

Genes (9): CD200, CD276, CD47, CD48, LGALS9, NECTIN2, PVR, TNFRSF14, VTCN1
Column: ol-20-06-12195.nxml--Unnamed_0
Caption: Accordingly, higher TNFRSF14 levels were associated to a shorter disease-free time (Fig. 3 and **Table III**)  Disease-free survival for the selected immune checkpoints in glioblastomaCD276LowHighOverallVTCN1CD47PVRTNFRSF14CD200LGALS9NECTIN2CD48

Paper: PMC7583708
